Paper: PMC9630654
Source: Rummagene, which extracts columns of genes from supplementary tables. Genes are given as human symbols even where the study used another organism, and not in the table's order.

Column: fimmu-13-1001086.nxml--Chemo-attractant
Caption: obtained in multiple settings using a variety of experimental strategies ( Tables 1 , **2**)  Ability of endogenous chemoattractant receptors to control chemokinesis In the table are presented endogenous chemoattractant receptors that control directional sensing and chemokinesis (clear grey) or directional sensing, but not chemokinesis (dark grey)CCL2CCL5CCL3CCL19/CCL21CCL21CXCL8CXCL10fMLFcAMPFolicacidC5aCCL17CCL4CXCL12VEGFPDGF
Genes (11): C5, CCL17, CCL2, CCL21, CCL3, CCL4, CCL5, CXCL10, CXCL12, CXCL8, VEGFA
